Paper: PMC2778665
Gene lists read by software from the paper's tables and supplementary files (Rummagene). Names were converted to human gene symbols, whatever the organism studied; row order is not kept.

Column: 1471-2164-10-507.nxml--Gene_Symbol
Caption: modulate the expression of anti-apoptotic and pro-apoptotic genes toward a dominant pro-apoptotic effect (Table **10**)  Genes controlling intestinal epithelial cells survival and modulated by enteric glial cellsGene SymbolBAG1ASAH1GPX2TUBB3
Genes (43): AADAC, APOH, ASAH1, BAG1, BDP1, C6, CCR9, CDK5R1, E2F1, EBNA1BP2, FGFR2, FGG, GPX2, HNRNPDL, HOXB2, HSPA14, IARS2, IMP3, ITGAE, KLK14, LSP1, MACROD2, MARK2, NDUFAF4, NLRC4, NOP56, PPIL1, PRKCD, PRKCQ, PRSS23, PSMC1, PSMC6, RGL1, RPP40, RRP9, SAMHD1, SFRP4, SLC30A1, SLX4IP, SMAD3, TIMM8A, TINAGL1, TP53RK

Column: 1471-2164-10-507.nxml--Pro-adhesive
Genes (7): CDH1, FN1, IQGAP2, KRT8, LAMA5, LAMC1, PTK2

Column: 1471-2164-10-507.nxml--Pro-differentiative
Genes (6): CDH1, DCTN2, DYNLT3, LAMA5, PPARG, PTK2
